Paper: PMC6398862
Source: Rummagene, which extracts columns of genes from supplementary tables. Genes are given as human symbols even where the study used another organism, and not in the table's order.

Column: pcbi.1006826.s007.xlsx-S4_table-gene
Caption: French Sarcoma Group cohort (both with p < 0.05) were considered for further analysis (**S4 Table**)  Significant prognostic genes in both the TCGA and French Sarcoma Group.(XLSX)  Click here for additional data file
Genes (189): AEBP1, ABCA6, TMEM47, TBCCD1, CD33, CIART, FNTA, NCS1, SCRN2, FBXL3, GPX1, TTK, ZNF680, RMI1, MCM7, SNAPC4, BUB1, CDK5, ARL6IP1, UBL3, EPHB3, ACTG2, BLNK, CHST6, ZDHHC12, SUOX, EOGT, MPG, PRUNE2, SNRNP48, SGO2, IVNS1ABP, SPACA6, STIL, GEMIN2, TASOR, NUSAP1, UHRF1, PTGR3, CCND2, PTPN14, MGST1, PCMTD2, TYMS, CENPM, SCFD1, IQSEC1, TCP11L1, BCDIN3D, HAUS8, DYSF, FOXK2, TSC1, POLE2, LMNB1, RGCC, UFD1, PLAAT4, CLEC3B, MCM6, SATB2, DOK1, KIF14, NPDC1, RFC4, SPAG5, RRM2, GPR84, RSAD1, DAAM1, NECTIN2, SLK, VSIR, INPP5F, RBBP8, ZFYVE9, PPL, MT1F, CDR2, NKIRAS1, RBM24, ZBTB21, GLT8D2, KNTC1, AKT1S1, MTHFD2, MYO9B, RECQL4, TMEM65, SLBP, LPP, TNC, SFXN1, KLF6, GRK3, ATAD2, ESYT1, RIMOC1, KIF20A, PPIF, DNASE2, GPX3, CKS2, GMPS, NUP155, CCDC178, DHRS3, SMC4, SNRPD3, PNPLA4, UBA2, SLC35E2B, PHGDH, BRCA2, JMY, SP3, NSD3, ARPC3, TXNIP, MTHFD1, RAD51AP1, SELENOM, LRR1, NPAT, ATP6V1D, TMEM192, PFN1, PTTG1, DONSON, VPS8, ARHGAP11A, STX12, ZNF587, ERO1A, NUDT15, APEX2, GRK5, DEPDC1B, MXD4, LRRC2, GINS1, PCSK1N, TANC1, PPCDC, ADAM12, SNW1, CSGALNACT2, SIX1, MED6, NUF2, SLC25A36, RMI2, ZNF700, ITGA1, DNAJB14, DKK2, ELOVL6, HMMR, STK38L, GK, COL10A1, PIGA, PEPD, RIF1, ARHGAP12, SMYD2, CDC73, ARL6IP6, ABL2, ARF3, GPAM, EHHADH, PANK3, CDK1, TXNDC16, BAIAP2L1, EMP1, PSMG1, APOL3, ZNF626, EMC9, IGFBP6, ARF6, RTL5, SH3BGR, RASAL2, CCL17, MRTFA, DBF4

Column: pcbi.1006826.s006.xlsx-S3_table-gene
Caption: were found to be strong predictors (favorable or unfavorable) of DFI (p < 0.001) (**S3 Table**)  Strong predictors of the DFI.(XLSX)  Click here for additional data file
Genes (355): PARP2, MPC1, NEFL, SLC31A2, HSD17B1, TBC1D24, EDN1, GNAS, S100A7, PPBP, ANKRD13A, PNPLA6, C5orf34, NWD1, CCDC88A, REEP1, SNX7, WFDC13, PCDH20, TES, BACE1, NDUFA7, AFAP1L2, PLA2G4C, ADAMTS20, ERP29, SCG5, MTHFD1, C7orf33, PCMTD1, TMIE, PRKRA, ZNF496, ICAM1, RLN2, SOCS6, DMTF1, ITGB3BP, BLTP1, ELAVL3, DIO2, PLEKHS1, SCOC, EVA1A, TMEM44, TENM3, IL23A, CHST9, CBLL1, ANXA1, EME2, ADCY9, PTX4, PCDH11X, PDZRN4, SESN3, ANXA7, SCRG1, ZNF71, KBTBD6, SWAP70, SCX, MYLIP, MEX3A, COX15, BMPR2, RFESD, RIPK4, ITGB4, MT1M, NPM2, TRIM36, HSD11B2, EVA1C, WWC2, SEC23IP, MTHFSD, PCDHGB3, PLA2G10, UBE2T, HEATR9, DNMT1, LMO2, WDR76, AGRP, SVIL, CISH, IER3IP1, PIP4K2B, TBC1D2, RASSF9, SOCS3, SLC19A2, STON2, NR4A2, CCL13, MTFR2, PI15, NAPA, BEND6, HDGFL3, ARL10, VSNL1, DHRS9, GBP5, NCAM1, MT1F, FRS2, ATP1B1, ZNF385A, CTSZ, CASP1, CDK2AP2, MYOF, EYA4, MYD88, BTLA, B4GAT1, TRIM55, PACRGL, OAZ1, SIRPG, HYCC2, ANO10, ADCY8, RNASEK, INHBB, RHNO1, ICA1L, ZNF721, RASSF7, ZNF512, SSUH2, YPEL1, ZNF764, ZNF428, APOLD1, ZFP36L1, FMNL3, WFDC11, NID2, SMAGP, TSPAN12, POLE2, PERP, AQP4, AIDA, ODAD1, ESR1, PCBP4, ADGRG6, ACADS, DDA1, SHMT2, CSF2, TNN, TCEAL3, RASA3, CLDN15, MMP8, SERPINB1, APOBEC3B, KNTC1, MMP3, ATP2B4, RPAP3, LIMCH1, GZMK, GMNN, ZNF878, PRR3, BCL7A, KLF6, MBD2, CLEC5A, SACK1G, ACADL, YAP1, HGSNAT, SATB1, PFKP, POLR2E, RNF20, PRMT7, RIPK3, CXCR6, ERAS, ZNF800, CDCA3, SMARCC2, FILIP1L, HPRT1, VPS50, MAP4K5, PCDHB2, ARHGEF10L, ELAC2, COL6A1, KIF22, FAT4, ANKRD36C, UBE2O, CLDN9, PSMG1, L2HGDH, SLC6A16, PKD2, SPRY1, RNASEL, IGF2BP2, DMC1, TSC22D3, DDRGK1, BRS3, IFT70A, SLC35F1, PTGS2, NCAPD2, ORAI1, DNAJC25, RWDD4, ID3, USP35, EFS, RPS17, PAQR4, GDF11, KREMEN2, ADAM11, MRPS30, RNLS, LGALS4, DYRK2, ERO1A, C4B, CEP290, NADK, HDLBP, ZFTA, MSANTD4, SQSTM1, LGR4, PPP2R2B, NXPH4, SRGAP2, TMEM192, CABLES1, CRTAM, RCVRN, ADGRL2, GHRHR, DNAJC10, MASTL, ZDHHC12, FOXB1, SHQ1, CHD9, TTC39A, NUBP1, GBA3, DSCAML1, ABHD3, CDKN3, ZNF488, SLC25A25, LNX1, SSR4, NABP2, GCHFR, FANCM, ARSJ, WDR97, CLCN5, ALKBH7, VWA5A, FECH, TMEM259, BBS1, VCAN, LDHB, PDE4C, SAMD1, ATG9B, IGDCC3, SCGB1A1, CCDC160, C18orf54, DAZAP2, SAA4, RAB19, MFSD2B, ZNF749, GEMIN2, UQCR11, TVP23A, CARD14, CHMP6, EML6, PTK2B, KDM4B, LAX1, STAG3, TBKBP1, C10orf143, GNB4, ARSF, CYP21A2, NCOR2, VSIR, CTSS, CIART, PRRT4, ASB16, FCSK, PRR36, MRGPRF, TEC, RND2, CAMK2D, CYP4Z1, ACYP1, DIS3L2, RFC3, GSTM2, MPI, ZNF827, F2RL1, TACR2, DDHD2, REM2, SPSB4, FBL, SWSAP1, NFKBIB, PLD6, GRHL1, DCAF15, CD69, LRR1, NEFH, NEUROG2, TMEM117, ACSS2, RASGEF1B, NT5E, PLXDC2, RYK, RALY, CHMP4C, SUOX, INSRR, CDAN1, ELOVL6, COPE, WDHD1
